Gene lists read by software from the paper's tables and supplementary files (Rummagene). Names were converted to human gene symbols, whatever the organism studied; row order is not kept.

Genes (94): ADAM12 ADGRE2 ALK ANAPC1 ANKRD36 ASPN ATP2C1 BAG3 C1orf54 CCDC141 CELA3A CEP170 CLIC6 CPD CPEB4 CYP7A1 DDX11 DNAH6 DSPP FLG FRMPD4 GAPVD1 GPR153 HK2 HLA-A HPSE HRNR IGFN1 INPP5J IRF5 KAT2B KRT3 KRT6A KRT8 KRTAP4-6 KRTAP4-7 KRTAP5-8 LCP2 LILRA1 LIX1 MMEL1 MUC1 MUC12 MUC16 MUC17 MYH9 NBPF1 NR0B2 OR2L3 OR51A2 OR8U1 OS9 PARP4 PCDHA6 PCDHB13 PCDHB7 PCLO PCMTD1 PDZD4 PRDM9 PRIM2 PRR36 PRSS3 PRSS56 PTPN12 RBL1 RBMXL3 RFX2 RGPD2 RIC8A RLIM RTEL1 SAMD8 SERPINA2 SIGLEC16 SIMC1 SLC25A18 SLC35G5 SNRNP200 SPDYE2 SPNS2 SYT11 TADA2B TAS2R43 TBC1D32 TCF12 TMPRSS13 TPBGL TRIOBP TUBA1A ZNF419 ZNF492 ZNF718 ZNF813
Column: BJH-205-2305-s001.docx-2-Gene

Paper: PMC11637721
